Paper: PMC11488288
Source: Rummagene, which extracts columns of genes from supplementary tables. Genes are given as human symbols even where the study used another organism, and not in the table's order.

Column: 10020_2024_876_MOESM4_ESM.docx-0-Gene
Genes (12): ANAPC1, ANAPC2, ANAPC5, CCNE1, CDC16, MCM3, MCM5, MCM6, MCM7, ORC5, ORC6, YTHDF2

Column: 10020_2024_876_MOESM4_ESM.docx-1-Antibody
Genes (12): CCNE1, CDK4, CDK6, GAPDH, MMP13, MMP3, OGA, OGT, SOD1, SOD2, TP53, YTHDF2
